Paper: PMC8339593
Gene lists read by software from the paper's tables and supplementary files (Rummagene). Names were converted to human gene symbols, whatever the organism studied; row order is not kept.

Column: fcell-09-691540.nxml--mRNA; Table_5.XLSX-Sheet1-Unnamed_2
Caption: screened by crucial mRNA and miRNA is provided in Supplementary Tables 4 and 5. **Table 1**  Genome instability-related ceRNA networkDDX11ADAM33PKMYT1CCNFGCH1TK1PSAT1
Genes (7): ADAM33, CCNF, DDX11, GCH1, PKMYT1, PSAT1, TK1

Column: Table_4.XLSX-Sheet1-Unnamed_3; Table_4.XLSX-Sheet1-Unnamed_4
Caption: and lncRNA–miRNA–mRNA pairs before being screened by crucial mRNA and miRNA is provided in **Supplementary Tables 4**  Click here for additional data file
Genes (136): AASDHPPT, ACVR1B, ADAM33, ADNP2, AGFG2, ANGEL1, ANKUB1, ANO6, ANPEP, ARB2A, ARF3, ARFRP1, ARMCX3, ARNT2, ASCC2, ATG2B, ATP6V0E2, BIN1, BMP2, BRF1, BRPF3, CASK, CCNF, CCNQ, CD276, CD3E, CDC42EP1, CDK18, CDKN2B, CDT1, COPS7B, COPZ1, CREBL2, CSTPP1, DDX11, DGCR2, DNAJC11, DNAJC5, DOLPP1, EFHD1, EIF1AX, ELF4, ERF, ESS2, FA2H, FAAP100, FAM107B, FDFT1, FKBP4, FLNB, FRS2, GCH1, GCNT3, GPRC5A, GRB7, GTF3C5, GUCD1, GYG1, HMGA2, HSDL2, HSPB6, IQSEC2, ITIH1, KAT14, LMOD1, LRRC1, LRRFIP2, MACF1, MAMLD1, MAP1A, MAP1B, MED13, MGRN1, MLXIP, MRPL19, MRPL50, MTCL2, NIBAN2, NPR1, NPRL3, NUCB1, NUTF2, OAF, OR10D3, OR14L1, OSBPL7, OTOP3, OTUD5, P3H2, PAF1, PAK2, PCDH1, PCGF5, PDCL, PER2, PKMYT1, PLEKHA3, POLR2J, PPP1R3B, PRKAA2, PRKACA, PRR5, PRR5-ARHGAP8, PSAT1, PTGR3, PXDNL, RAB35, RAB5B, RERE, REX1BD, SDCBP, SERPING1, SIGLEC7, SLC25A17, SLC30A4, SLC35C1, SPP1, SPR, SRCAP, STX1A, STX6, SUN2, TARBP2, TBC1D14, TGIF2, TK1, TKTL1, TMEM229B, TMEM268, TRIM62, TSPAN15, UBTF, WDR75, WDR89, XRCC3, ZNF618
